Source: Rummagene, which extracts columns of genes from supplementary tables. Genes are given as human symbols even where the study used another organism, and not in the table's order.

Genes (242): ABCA1 ABL1 ABL2 ADAM9 ADAMTS18 ADAMTSL3 ADGRA2 AFF1 AKAP9 AKT3 ARID4B ARNT ASPSCR1 BAZ2B BIRC5 BLM BMPR1B BPTF BRAF BRCA1 BRD3 BRIP1 BUB1B CANT1 CARD11 CBFA2T3 CBFB CD79B CD82 CDC27 CDC42BPA CDC73 CDH1 CDH11 CDK12 CDK6 CDKL2 CENPF CHCHD7 CIITA CLTC CNTRL COL1A1 COX6C CREB3L2 CREBBP CRTC3 CSMD1 CSMD3 CTSH CYLD DAPL1 DDB2 DDR2 DDX5 DLC1 EGFR EIF2AK4 ELK4 EPHA1 EPHA3 EPHB4 EPHB6 ERBB2 ERCC4 ERN1 ERN2 ETV1 ETV4 EZH2 FANCA FANCC FASTK FAT1 FAT4 FBXO11 FBXW7 FCGR2B FCRL4 FES FGFR1 FGFR4 FH FLT4 FNBP1 FUS FZD3 GLI3 GNAQ GREB1 GRM8 H3-3A HERPUD1 HEY1 HIP1 HLF HNF1A HNRNPA2B1 HOOK3 HOXA11 HOXA13 HOXA9 IDH2 IGF1R IKBKB IKZF1 IL2 IL21R INSRR IRF2 ITGB6 JAZF1 KDM5B KIAA1549 KMT2C LASP1 LMTK1 LYN MAD1L1 MAF MAP2K1 MAP2K5 MAP2K6 MAP3K14 MAP3K3 MAPK10 MAPK3 MAPK6 MAPK9 MAPKAPK2 MDM4 MET MGAT5 MLLT3 MLLT6 MMP16 MMP2 MNX1 MSH6 MSI2 MUC1 MYC MYCN MYH11 MYO3B NBN NCOA2 NDRG1 NEK6 NEK8 NF1 NFIB NFKB1 NOTCH1 NPM1 NPR1 NR4A3 NRXN1 NSD1 NSD3 NTRK1 NTRK3 NUP214 OMD PALB2 PARP1 PBX1 PCM1 PIM1 PKP4 PLAG1 PLCG2 PML PMS2 PPP2R1A PREX2 PRF1 PRKAR1A PRKCA PRKDC PSIP1 PTCH1 PTPN12 PTPN9 PTPRJ RAD21 RAD54B RADIL RALA RALGDS RAP1GDS1 RBM15 RBMS1 RNF43 RPS6KC1 RSPO2 RUNX1T1 SBDS SDHB SDK1 SEPTIN9 SET SGK3 SLC34A2 SMAD3 SMARCA5 SMG1 SMO SNX29 SOCS1 SOX9 SRGAP3 SRPK2 SRSF2 STK3 SUFU SYK TAL2 TAOK1 TCF12 TEK TET2 TEX14 TGFBR1 TLX3 TNFRSF17 TNN TPM3 TPR TRIM24 TRRAP TSC1 TSC2 TWIST1 UBR5 WNT2 WRN WWOX XIRP2 XPA YAP1 ZNF703
Column: CAM4-4-1871-s006.xls-Gains_in_cancer-related_Genes-Unnamed_0
Caption: Table S3. The estimated copy number for various cancer‐related genes, based on comparing the read‐depth coverage of the tumor sample to the matched nonmalignant sample  Click here for additional data file

Genes (232): ACKR3 ACSL6 ACVR2A ADAM9 ADGRA2 ALK ANKK1 APC ARHGAP26 ARID4B ARID5B ATM BABAM2 BAZ2B BMPR1A BRCA1 BRD8 CARD11 CASP8 CBL CCDC6 CCND1 CCNE1 CD274 CD74 CDC27 CDK12 CDKN2A CDKN2B CHCHD7 CHEK1 CHN1 CHUK CLP1 COX6C CREB1 CRK CSF1R CSMD1 CSMD3 CTNNA1 CTSH CTTN CYB5D2 DDX10 DDX6 DLC1 DNMT3A EBF1 EDRF1 EED EGFR EPHA3 EPHA4 ERBB2 ERBB4 ERCC1 ERCC2 ERCC6 ETV1 ETV4 EVC2 FANCG FAS FBN2 FBXO11 FEV FGF3 FGF4 FGFR1 FGFR2 FGFR3 FLCN FLI1 FLT4 FN1 FOS FOSL1 FOSL2 FZD3 GAB2 GAK GAS7 GLI3 GOLGA5 GPHN GUCY1A2 HDAC4 HEY1 HNRNPA2B1 HOOK3 HOXA11 HOXA13 HOXA9 HOXD11 HOXD13 IDH1 IKBKB IKZF1 IL6ST ITK JAK2 JAZF1 KLF6 KMT2A LASP1 LTBP1 LYN MAD1L1 MAML2 MAP2K3 MAP2K4 MAP3K1 MAP3K11 MAP3K14 MAP3K9 MAP4K2 MAP4K3 MAPK11 MAPK12 MAPK7 MAPK9 MARK4 MAST4 MELK MEN1 MIER3 MINK1 MLLT3 MLLT6 MMP16 MSH3 MSH6 MYC MYO3B NBN NCOA1 NCOA2 NCOA4 NCOR1 NDRG1 NEK9 NFE2L2 NFIB NFKB2 NLRP1 NOTCH1 NSD2 NSD3 NUMA1 P2RY8 PAFAH1B2 PAK5 PAX2 PAX3 PAX5 PCDHA13 PCM1 PCSK7 PDCD1LG2 PDGFRB PER1 PICALM PIK3R1 PLAG1 PLK2 PMS2 POU2AF1 PRDM16 PREX2 PRF1 PRKD2 PRKDC PSIP1 PTEN PTPRA PTPRD PTPRE RABEP1 RAD21 RAD50 RAD54B RADIL RALA RARA RBFOX1 RECQL4 RET RHOB ROBO2 RSF1 RSPO2 RUNX1T1 SBDS SDHAF2 SDHD SDK1 SGK3 SIRT1 SLC34A2 SLK SMARCA2 SOX11 SPECC1 STK3 STK32B STK36 SUFU TCEA1 TCERG1 TCF7L2 TEK TESK1 TET1 TGM3 TLX1 TNKS2 TP53 TRIP11 TSHR TWIST1 UBR5 ULK2 USP6 VTI1A WRN XIRP2 YAP1 YWHAE ZBTB16 ZNF703 ZRSR2
Column: CAM4-4-1871-s006.xls-Losses_in_cancer-related_Genes-Unnamed_0

Genes (20): ARID1A BTBD9 EHBP1 GATA3 KYAT3 MAGI3 NF1 OR10H3 PTPN4 RAB3IP RYR1 SAMD4A SLC26A5 TP53 TSC1 USP31 USP4 WNK3 ZBTB7B ZNRF4
Column: CAM4-4-1871-s005.xls-NF1_Patient-Supplementary_Table_2_Mutation_detected_in_normal_breast_cancer_MPNST_and_dermal_neurofibroma_tissues_from_the_same_patient
Caption: Table S2. Details of the mutations detected in the exome sequencing  Click here for additional data file

Paper: PMC5123784
